Paper: PMC6381389
Gene lists read by software from the paper's tables and supplementary files (Rummagene). Names were converted to human gene symbols, whatever the organism studied; row order is not kept.

Column: mmc10.xlsx-Table_S8_RNAseq_TI_CD_vs_UC_DEG-Table_S8_Differentially_expressed_genes_DEGs_comparing_CD_vs_UC_in_TI_epithelium
Caption: Supplementary Table 8
Genes (180): MT1G, BTN3A3, SLFN13, TNFSF13B, PTGR1, FZD3, CFI, PALLD, CIBAR1, PCSK9, ZNF618, PLOD2, LPL, NCF2, KDM8, OSM, LILRB4, PPARD, KCNIP4, SLFN5, L1TD1, CRYM, WNT5A, SHBG, LEAP2, PFN2, ATP10D, TSHZ2, FGF19, TGFBR1, SYT7, CXCL8, GALNTL6, CLIC6, ADGRG3, IL12RB1, BST2, DRAM1, TMEM92, COL23A1, GRAMD1B, BTN3A2, DIPK1A, ESPL1, CPB1, BNIP5, SLFN12, MT1X, PTGDS, IGSF6, GREM1, MT1A, GLS, SLC28A2, FGA, FCGR3A, STAT1, PLS3, SOWAHB, RNF182, OVOL1, GPR137B, CA1, SLC38A4, SCD, RETREG1, PRCP, CHI3L1, SLC23A3, FADS1, CTSK, GPR15LG, KHDRBS2, TMEM125, PRAP1, F2RL2, AKR7L, ST3GAL4, IGFBP5, FAM47E, SLC14A2, CDKN1A, SLC16A9, APOC1, AGXT2, IGDCC4, CTSS, ID2, EDN3, CCDC85C, ROBO1, DPEP1, FABP2, FCGR2A, CYP4F2, GPNMB, TLR8, NCALD, PIK3C2G, TREM1, MUC16, ACSL4, GPX8, CACHD1, ZNF385B, PLIN2, ARSJ, MSRA, CA2, SLC22A5, TMEM229A, FOLH1, TMEM252, CIMAP2, CD40, CLCN4, CXCR2, ODF2L, LILRB2, ITGAX, ADAM12, KCNJ8, TGFBI, LRFN4, GM2A, PILRA, TMEM63C, HMGCS2, CERK, FCN1, MS4A18, SPMIP6, CLDN18, OSGIN1, SLC36A1, PIK3R3, ZNF519, MT1H, PRKG2, LYZ, EDAR, NTS, PYGL, LMTK1, IGSF9, ACAA1, VSNL1, MXRA5, ACOT12, PROC, TMEM220, COL7A1, CLC, SLC30A1, HGF, PJA1, TOR1AIP2, PTPN13, ACSL6, INHBA, KIF26B, LRAT, CPXM1, CDHR1, NOTCH2, HRH1, SECTM1, OSR2, WWC1, ALDH1A2, EGFL6, SCIN, TRPC4, SLC52A3, FGFR3, ADAM28, SULF2, MT2A, MMP7, CDHR2

Column: mmc9.xlsx-Table_S7_RNAseq_TI_CD_vs_Ctrl_D-Table_S7_Differentially_expressed_genes_DEGs_comparing_CD_vs_Ctrl_in_TI_epithelium
Caption: Supplementary Table 7
Genes (2156): CREB5, PITPNC1, HCLS1, DNM3, SERPINB9, C1QB, WWC2, VSTM1, SLFN5, TLCD4, CD4, ZNF512B, RORC, CFAP54, PNMA1, SLC19A3, EPHB2, HIF1A, PRLR, APOH, DOCK4, SLC16A2, FTH1, ME1, TFCP2L1, PJA1, KCNJ10, BCL2A1, IGDCC4, TMEM170B, INHBA, SLFN12L, ADAM12, CD5, ADAMTS15, SERPINF1, DMAC2, ESRRG, ESYT1, CYP3A4, RARRES2, TMEM63C, S1PR4, ADGRB2, AQP3, PI15, CYP4X1, MPEG1, ACP5, CCDC88B, CDH3, SLC30A1, MIGA1, RDH11, BMP8B, PTK7, CLCN4, AIM2, ANGPT1, APOBEC3D, AGXT2, VSIG10, MME, UGT3A1, RASGEF1B, CCDC9B, APELA, IL1B, AKAP19, PHYH, TRIB2, SH3RF3, CHRNA5, CEACAM7, C5AR1, SMIM24, HP, PURA, THSD4, ZSCAN23, CSF2RA, SLC16A9, CYP2C8, CHRDL2, PPARG, SDCBP2, TTYH2, WNT2B, CD1B, SYT7, TRPM2, SYNGAP1, GRAMD1C, ERBB2, CCND1, SLC36A1, AKR7A3, STAT4, ALOX15, GPR141, SLC1A4, PALLD, CTH, TMEM25, NIPA1, EPS8L2, HK1, LIN7A, TNFSF13, LIMK1, STXBP1, LRRK2, SLC27A1, NLRP12, GLRX, CCR1, ZNF519, BICD1, B4GALNT3, ADAMTS6, DENND2B, FMO4, ZEB2, THEMIS2, GRHL1, WNT10A, TK1, RILPL2, PRKCQ, CMBL, VAMP8, MGAM, ECI2, SEMA7A, KRABD3, FAS, ENPEP, ASPG, PHACTR1, ENPP1, SIGLEC12, RAPGEF4, RHOQ, GPR82, OAS2, CYBB, SDK2, ITGA1, STAT5A, CHRFAM7A, CYP4A11, CLEC5A, IL7R, EDN3, RAB5IF, CADPS, FLVCR2, PARD6B, SOCS3, PCK1, PCOLCE, STING1, CMTM7, DNAAF1, TRAT1, PMEPA1, HAPLN3, ASPA, FUOM, FMO1, PON3, CLC, NPFFR1, EMP3, OGG1, OVOL1, CRYZ, DZIP1L, MTSS1, PLAAT2, HOXC11, LCN15, CPNE6, CD40LG, FAM20A, GUCY2C, SLC17A9, LRRC19, SLC51A, ERBIN, PHETA1, MMP2, PFN2, AKAP6, ADGRE5, SMPD3, CMTM3, PDZK1IP1, PRODH, HS3ST1, TMEM120A, FABP1, PEX26, CERS2, AGPAT2, FOXN3, PNCK, MEP1A, SLC23A1, UGT1A7, MPP1, GIMAP5, CEMIP, PHYHIPL, PLA2G4F, SLC39A4, GPC1, KLHL13, ISG20, SERPINE1, FZD3, IFI44, PSMB10, FGD3, PDE4B, F10, FABP6, RNF186, UGT1A10, CDIP1, SLC3A1, CXCL6, FMNL1, TMEM256, ACSS1, C1R, SNED1, SULF2, CACNA1I, ADGRE2, KY, SLC22A31, COL17A1, KCND3, FRMD5, LOC400499, LOXL2, GNA11, FZD2, MMP10, XAF1, VWA7, BATF2, PRAM1, PXDNL, RAB17, SLC29A3, CAT, LAPTM5, TVP23C, TTC22, TENT4B, PATL2, NOS2, BACE1, CATSPERB, RPL10L, ITGA11, PCBP3, SLC13A1, LAMC3, PROC, CDH11, NOD1, DIPK1A, C1orf116, RHBDF1, ARMCX2, ZC3HAV1L, LRFN1, SH2B3, FAP, SSTR1, CDHR2, PRKAR1A, TSHZ2, SBNO2, PDK4, CD276, PARP14, EML2, UNC93A, IQCK, HIVEP3, TULP4, SCUBE3, STBD1, KRT17, MIA2, COL1A2, NEXN, PLEKHO1, FXYD5, COL16A1, GOLT1A, RHOU, REEP6, MS4A18, SNN, HYAL3, ALDH3B1, CYP4F3, FES, RRAS2, PADI2, KHDRBS2, LYN, RBMS2, CREB3L3, GLOD5, CD69, PANK1, ART3, PHGR1, DERA, CHP2, SELENON, HSD17B2, TRHDE, LPAR6, PALS2, NNMT, TLR1, KRT6A, GLUL, CTSS, KRTAP13-2, GRIN2B, MNDA, CES2, RSU1, PLD4, FLNA, EFEMP2, TMEM63A, CYP2C9, ARSJ, DNAL1, CIMAP1B, IL18R1, CXXC4, RNF152, RGS19, TM6SF2, MGAT3, BPHL, PCK2, CD6, MYOCD, MSC, PDK2, PRR15L, OR51E1, PC, DDC, NEDD4L, EEPD1, CHL1, PTPN13, LGALS1, MAOB, CAVIN3, NLRP3, EPDR1, MAOA, HSD11B2, ZBTB7B, SCARA3, ZNF792, SLC7A7, KCTD4, SAMD9L, AKR1E2, ADGRG3, INSR, ADI1, CYP2S1, PLEKHO2, CPXM1, ALOX5AP, LRRC8C, ZNF554, CXCL2, CALHM6, CHD3, KLK1, MLKL, ACAN, PWWP3B, CBS, VWA1, RARG, CD74, OCLN, NSMF, PLAU, CYP2U1, ST8SIA1, MAD2L2, ENTPD1, DYNC2H1, CTSL, CD300LB, NUPR1, CROCC2, STAB1, HES5, SLC29A2, HSD11B1, CCN4, CACFD1, C4A, FADS6, UTRN, SELL, PREX1, UNC5D, PIK3R3, C4orf36, IL10RA, ITPRIP, NUDT16, CD101, BIN2, HOXA7, KRTCAP2, CHST11, RNF144B, SYT2, CRISP3, TRAFD1, EPHX2, CMTM6, CD38, FFAR3, SLC2A12, FOXO4, SPACA6, TINCR, C3AR1, CXADR, LYPD5, LILRA1, BCO1, GRIK5, CCR4, NFKBIZ, SYNPR, TSPAN3, CIMAP2, TPM4, KIF19, SHC2, S100A12, WNT5A, EPSTI1, PLA2G7, TRERF1, LCN2, ADGRF1, TDO2, SNCAIP, ITPR1, HECTD3, WIPI1, ADAMTS5, CASS4, SLC28A2, ITLN1, BCL2L2, PTX3, SCART1, RPS6KA2, HLA-DPB1, SH3KBP1, CXCL3, SCAMP5, PAM, SETD7, KCTD12, SLC34A3, NWD2, CRABP1, TIAM2, STK26, CD300E, ULK3, SCIN, CFAP43, ZRANB3, CA9, ACTN1, LSAMP, CCR3, FCGR2A, PLOD2, SLC25A23, STAT1, CYP2J2, IDS, PNPLA1, SLC15A3, PARM1, THY1, EDNRA, NFAM1, SMOC2, TGFBI, MYBPC3, LANCL3, PSME2, ANXA1, TNIP3, ZNF678, ACSL1, BASP1, STX11, BGN, TNNC2, KRT6B, P2RY1, ZNF385B, XK, CCR5, EPHA10, ASTL, TYROBP, SDCBP, ADA, LCT, RHOC, PLEKHG6, BTD, ANKS4B, CSTA, TPPP, CDC42EP1, TRPM6, EEF2K, GAL3ST1, DTD1, FCN3, TM4SF5, ADRB1, ATP6V1E2, SLC67A2, IL33R, FAM3C, C1orf115, SERPING1, CDR2, CNGA3, USP2, ADAMTS14, MITF, PIK3AP1, C3orf85, ABHD15, CD81, NR0B2, CIP2A, TUBB2A, SLC15A1, TM4SF4, ETFDH, SLC2A1, HSPA4L, ACSF2, CD84, SLC17A4, TREML2, CADM1, TGIF2, PMM1, ROBO3, FGF19, CFAP65, PLAAT4, TFEC, SPI1, CCIN, GRK3, B9D1, TMIGD1, TC2N, DERL3, MYEOV, FCN1, FBP1, IFI27, CNTN3, TLR8, MT1X, GPX4, CBX2, OCIAD2, UBE2L6, PGRMC2, RDH5, RARRES1, NEIL2, BOC, SLC2A14, MYCBP2, GRAMD1B, SI, FPR3, AOAH, FCGR3A, MANEAL, SELENOP, AHNAK2, COBL, APOA1, PDGFRL, IGFBP5, FREM2, LRP8, IQCH, RITA1, APPL2, COL22A1, PAG1, AIF1, MTHFD2, ANO2, PTPRC, BHLHE40, SAA2, PRKAR2B, GPD1, ONECUT2, TCN2, GIMAP4, IGSF3, KHK, PEBP1, IRAK3, ADGRE3, ARSB, LATS2, OGFRL1, ADCY6, PPARD, DNAH9, IRAG1, SLC67A1, NAALADL1, PXMP2, PDK3, SLC2A5, PANK3, ISL1, PLB1, RAB40B, PDGFRB, LOXL3, C20orf202, DGKG, APOBEC3G, NR1I3, TMEM132A, IL5RA, LYPD6, PIP4P2, RUNX1, SELE, PBLD, LEAP2, MXI1, PIGS, SLC16A5, CYTH4, PIP4K2A, MS4A7, TEDC2, APOB, ICOS, ASRGL1, DGAT1, TMEM86A, PXDN, RNF128, SEMA3A, IL22RA1, HCST, XPNPEP2, F2RL1, ACSL5, RNASE2, MT1G, SFMBT2, CDH20, LPCAT1, PIK3R5, NRXN3, ASPHD2, CASR, GRIK2, SLC30A4, CEP170, ITGA8, ALPL, GALNTL6, P2RY13, SLC9A3, IHH, NT5E, TCN1, CYP2B6, FMNL3, SLC11A1, CXCL5, CLIP4, JAML, HK3, ICAM1, CENPP, FAM47E, DNASE1, MUC5B, NFKBID, TREM2, ANXA5, CNTFR, MEI1, NCKAP5L, IYD, MMP13, PTK6, CYB5R2, ARHGEF3, AGO1, SLC41A1, KCNK3, CSF3, GJA1, SCD, RNF182, QPRT, CDKL1, PSMB8, TMEM200A, TRIM7, ADAM19, SLC35G1, CNDP2, RASGRP1, PFKFB3, SLAMF8, MSN, NLGN2, NRG1, SERPINB2, FER, CEP70, SLC9A2, PRXL2A, APCDD1, AK7, P4HA1, CHI3L1, RAB43, PKLR, TFAP2C, BRD3OS, BTN3A3, EVA1A, ITGB2, PRSS33, ASAH2, ROR1, SLC26A3, YBX3, COL8A1, SMARCD3, FAM151A, MKI67, FOXQ1, C1QTNF12, MMP15, PCDH8, CD28, QKI, SLC6A4, SLC6A20, P2RY4, SLC22A4, PRDX4, CDHR1, FZD5, DPYSL4, PTAFR, ODF2L, PLXND1, IDH2, GDPD1, LRFN4, TCIRG1, WDR72, GPR34, PKIB, IGFBP2, C1S, TMEM229A, DNAJC22, FOLH1, LUZP2, GPR137B, ENPP3, CXCR6, AICDA, CSF3R, SRPX2, CYSLTR2, CCDC88C, LYZ, PNPLA3, HHLA2, EPB41L4B, FKBP14, CD44, PRKG2, FADS1, PIGR, SLC26A2, SPRED3, ACKR2, STK33, KDM8, SEC14L1, ENDOV, PGAP3, ALDOC, PRDM1, SPOCK2, CSMD1, SEC16B, HPN, VSNL1, SOX6, GRIN2D, DRAM1, CD226, PCSK9, FKBP10, TGFBR1, ABHD5, TRPV3, FNDC3B, PAPSS2, HEXIM1, OSM, OVOL2, NLRC4, CX3CL1, CAPN13, C17orf107, SNPH, KIF21B, ACAA1, SFXN1, IL4I1, TAP1, RSPH3, IGSF1, LRRC25, HLA-B, ASPDH, RPGRIP1L, UBE2E2, HTRA1, NSG1, TRPS1, PCDH7, CLEC4A, IL18RAP, IL1R2, EDAR, PYHIN1, RTN1, GOSR2, MCUB, PCSK5, FFAR2, ACOX2, GLIPR1, SUSD2, DISP2, VIL1, AMN1, PACC1, OXT, SLC26A1, ROS1, ABCG8, PLS3, SNX20, CNTN4, FFAR4, GLIPR2, GPSM3, TMC7, SHBG, ZSWIM4, CRYL1, TSPAN12, ZG16, APOL2, CPNE2, CCSAP, TMEM252, ZNF175, IFITM3, FBXO44, CRISPLD1, RAB31, SAA1, CIB2, MUC1, RHPN1, TMEM98, DEGS2, PLXNA4, HNF4G, SYNPO2, TMEM71, KLHL24, EVI2B, RIPK2, OSCAR, JDP2, BATF, PAQR5, HLA-E, SLC60A2, PTGDS, PPT1, NAT8, CPEB3, ZYX, ATP10D, B3GNT9, LRP3, MMP7, IL12A, SLC25A15, S100A9, COL6A2, ST3GAL1, PRR16, SLC2A9, GPR155, SLC52A3, MS4A6A, SLC5A11, RNF103, GBP1, SLC46A3, KRT23, GAD1, INAVA, FOXP3, PDLIM7, EPHB3, TASL, ANKRD36C, GBGT1, LDLRAD3, GALNT6, CD163, RRAGD, FAM3A, ANXA13, CYP2C19, CFP, LMTK1, PRSS3, BEGAIN, SOAT2, SULF1, GATM, LILRB1, PIWIL2, SIRPB2, NAAA, CLTCL1, TRIP6, RALYL, MAPRE3, CIPC, UGT1A4, ACE, RAB11FIP5, LIPG, ABCC2, HELLS, AK4, WSCD1, DCHS2, ASGR1, KCNS3, B3GALT2, DECR2, HGD, GPR160, GNA15, EVI2A, MSI2, CLEC2B, CCNO, ACOX1, P2RX4, CYP4F12, AGTRAP, SLC7A1, HSPA6, DNAJB13, ALDH18A1, ZBP1, ZNF395, ANKRD22, CYP3A7, KCNG1, THBS2, IDNK, PALS1, DNAH7, ZNF483, SLC25A34, VILL, PTPN12, FRMD1, SPATA18, SOWAHA, TLR7, SLC27A4, ABHD6, TAGAP, LDHB, PRAF2, ADAMTS2, SGK2, ST8SIA4, GPT2, CHLSN, TEAD4, SLC27A2, HLA-DPA1, ERBB3, ESPL1, DOLPP1, SULT1A2, TMEM92, FGF10, LURAP1, ZNF821, GSTA1, SLC17A8, FOXA2, AGR3, EPHB1, CACHD1, DAB1, MYADML2, TGFA, SNX10, PLXNB3, COTL1, PKD1L2, FGFR3, FLVCR1, SFRP1, FBXO16, RGS13, PLEKHF1, ACADS, HES6, ROR2, PFKFB4, CMKLR1, ABCA1, LIPE, SDC3, ADGRE1, PIM1, ADAMTSL5, PTPRO, CD1E, RAI2, OAS3, GBP2, CPLX1, GAS7, PLEKHH3, LAMP3, MICB, AP1AR, GPNMB, JPH1, NRROS, IL2RA, E2F3, L1TD1, TOP6BL, NEU4, ANO7, S100A11, GJD3, TNFRSF4, HGF, SMPDL3A, F2RL2, PLPPR1, ACBD4, ANPEP, PHLPP2, TMEM273, PSMB9, PHLDA1, CELA3B, LRFN5, PITX1, CEP72, PLA2G2A, MUC3A, DUOX1, MAP3K8, INPP4A, MT1M, TNFAIP2, SLFN11, ZBTB47, PLAUR, FZD7, DUOXA2, CHST15, PRDM16, RNASET2, HEBP1, APOA5, FRMPD1, PLA1A, CNN2, BBC3, ADCY7, TSLIG3C, CROT, PTGER2, HLA-DOB, PLIN1, ARID5A, AK1, TRIM69, NEURL1B, SLC7A14, ACSL6, LTK, ANKRD36, PCSK1, SLC39A14, ABCB1, IFNLR1, CCDC170, KCNE3, TRPC4, TNK2, PRCP, PHEX, ASTE1, APOL1, KCNH6, PYCR1, SEPSECS, COLEC10, NPR2, C11orf96, TUBB2B, C2, ABTB3, CYBRD1, SULT2A1, MCOLN3, ALPI, ITGAX, SOX14, NTS, SLCO3A1, TMEM116, SLA, TEF, WASF1, YPEL3, ITGAV, NBPF1, SLFN12, LCP1, ARHGAP30, EFNA1, SLC9A7, CPO, DOCK11, TMEM184A, CHST5, YIF1B, MACC1, GPA33, POLR1G, GRAMD2B, CD48, MAP3K3, ANGPT2, ZNF57, RUNDC3B, RETREG1, APOC2, DPP4, FJX1, SHROOM4, LIPA, FILIP1L, HAGH, MATN2, CLCN5, MMP24, TNFAIP3, TMEM253, ST8SIA2, CIDEB, GRIN3A, FGD1, A1CF, PTPRJ, TP53INP2, FER1L5, FCER1G, CAPN14, LRMDA, COL1A1, DOCK10, CTLA4, AEBP1, NELL2, EOMES, PDZK1, IFI44L, HMGCS2, DUOX2, LGR6, IL12RB2, TEKT3, GPR65, CAPN9, IFITM1, TMED3, CLEC7A, SEPHS2, PRDM6, MALL, ABCD1, SMAD7, CEACAM3, RORA, TMEM154, RAPGEFL1, ARHGAP9, STRADB, CLSTN3, SCIMP, EDN2, GAREM1, NRSN2, C8G, EMILIN1, ANXA6, TMEM132C, ALOX15B, IRF1, SIGLEC9, SLC6A19, RUSC2, GDA, CD274, LMTK2, VCAN, PEA15, SGIP1, PILRA, MMEL1, EGFL6, UGT2A3, RIOX2, PCDHGC3, OTOP2, CEP128, CFDP1, CSF1R, NR1I2, MRAS, CRAT, ITGA5, FAM161B, TMPRSS3, HSD17B11, IRF9, PORCN, POR, SEMA3B, DNMT1, CABLES1, EPHA4, ATG9A, ST3GAL4, PDCD4, CCR2, NHS, PDPN, KCNJ3, MUC4, SNX24, BMP3, TRPV4, CSF2RB, CIITA, FGFR1, LPIN1, PLIN2, PPM1M, SP5, NLRC5, TFPI2, SLC23A3, CHAD, MINAR1, BST2, PLIN4, LRAT, MT2A, ID3, DISC1, FMO5, SORL1, CYP27B1, ARMC9, GNLY, SLC10A5, SLC37A2, CMTM2, SACS, KCNA3, PRSS36, RETSAT, CCND3, STARD9, KCNK5, SLCO4A1, SAR1B, TBX3, CBR1, TST, WNT9B, ATRN, NLN, RIPOR1, APOC3, UNC13D, UCP2, MPP3, CDA, PTGR1, MEFV, ZNF469, MAP3K6, CNGA1, TMEM125, LGALS2, CD86, SULT1A1, TUBAL3, C1orf105, TMEM220, PHLDA3, GNG12, GPX8, TCP11L1, CXCR1, B4GALNT2, CDKN1A, IMPDH1, STEAP4, MRC2, VASH1, ALAD, CHRNA7, ADGRG4, ADAT2, LAIR2, TMEM74B, NPL, TAT, SLC39A8, ELOVL5, C1QA, CYP4F2, CTSK, C1orf162, TRAF3IP3, PARVG, GPAT3, SLC36A4, OSGIN1, ANK1, ANKRD44, THRA, CDC14A, MXRA7, APOM, MSR1, CYTIP, PYGL, FRAS1, SH3TC1, ATG4D, APOBEC1, C4BPB, FLCN, CDIPT, ASXL3, FIBIN, PRAP1, GRIP2, MTCL1, MSI1, OCEL1, MUC17, CPVL, RHBDF2, XYLB, PACS1, DUSP5, MMP14, CDC25B, GPR84, GM2A, ISX, GIMAP2, ZNF385A, RAC2, NOD2, CELF2, NEBL, AQP1, PHTF1, AOC1, SLC28A1, GMFG, COL4A1, TCTN1, TCEAL3, EGR3, SLFN13, GPR132, SLC38A4, PLEKHA4, STARD8, GPR15LG, GMPR, ARID5B, HPGD, EHD3, ADPRH, IFNG, HRH4, ZNF91, NKX1-2, CEACAM18, PPP1R18, WDR19, C2CD2L, GREB1, DENND5A, AGPAT3, DEFB1, GRAMD1A, TBC1D19, TSNARE1, SLC2A2, E2F5, SOWAHB, TREH, P3H1, SACK1F, CD300C, NXF3, TNFAIP8, SLC10A2, MATCAP2, ASGR2, PCDHGB7, GPR183, LILRA5, BTN2A2, C1orf210, ZFYVE28, TMEM72, HLA-DMA, C9orf40, ACOT4, LIPN, GZMB, MUC16, HRH1, ABCG2, FAM110B, RAB36, FXYD3, TENT5A, DDHD2, CELSR2, EIF4EBP2, PARP9, NIBAN1, SLC43A3, THSD7B, ACTA2, B4GALT6, C11orf24, CDHR5, C19orf38, PDE10A, MT1H, INPP5J, FOXD1, MMRN1, JAK3, CXCL9, RTN2, SEMA6C, SNX12, UBE2Q2, IGSF9, TMTC2, ABCA7, TCF7, DOK2, PLA2G3, ABCD3, AHNAK, FKBP11, KLHL14, MARCO, LPCAT3, OLFML3, UGT1A6, DENND3, FASN, CRYBG3, CLEC12A, GSTA2, RGS18, TYRP1, DMRTA1, SLC43A2, ZG16B, S100A4, DHRS4L2, NTNG2, MYO1A, SSUH2, ADCY10, CAMK1, MYC, CPB1, ZNF532, BNIP5, DHRS7, MAF, HCK, CPXM2, MYOF, DACT1, ATP8A1, LPCAT2, PML, SLC9A9, NCF1, PEPD, BTN3A2, DCHS1, COL6A3, AKTIP, ZP2, BCAR3, GNA14, IDO1, CLDN4, VWA3B, ADAM28, SERPINH1, GSDMA, DEPP1, TBXAS1, RAB40C, FTL, ABCG5, SCG2, APOL4, RNF213, TGFB1, LOXL1, MLC1, SPMIP6, BST1, DUSP2, CSGALNACT1, TSHR, CTHRC1, PHF7, MEP1B, CACNA2D4, CYRIA, MDFI, ASB13, PSAT1, FABP2, DBP, PRKAB2, SLC35D1, SLC47A1, ARL4A, GAB3, OLFML2B, EDN1, PRR5-ARHGAP8, LILRB2, LAP3, IGSF23, CDKN2B, EML6, FYB1, MT1E, SLC15A2, APBA2, SRGN, BEND7, AKR7L, EXOC3L1, SLC39A5, APOC1, CEBPE, ACVRL1, TUBG2, FRK, SMLR1, TMEM192, TOLLIP, DNAJC18, NAA80, KLHL3, PPM1K, QTGAL, SMO, CFI, CYP4V2, IKBIP, ROBO1, NHERF4, ACADM, ALDH1A2, SORBS3, DHRS3, MAP7D2, NEURL2, SLCO5A1, GDPD5, MMP25, HMCN2, NRP1, SYNPO, LITAF, GBP4, NID1, SPINK4, PGRMC1, CNKSR3, AKR1B10, UGT1A1, SFRP5, ZFAND2B, KMO, AHR, PLEKHH2, ECHDC2, EIF4EBP1, SLC39A6, KIF26B, LCP2, SLC14A2, ZNF618, TEX11, MTARC2, ATP10A, KLHDC7B, HSD3B1, UBD, CYP2D6, CTNNAL1, CERK, ZNF169, RMDN2, CYBA, HELB, CYP27A1, CARD16, PLEKHB1, LSP1, CD2AP, AADAC, PLCB2, SLC2A3, ABCA9, AGMO, SEC22C, CBX6, SUGCT, G6PC1, NUCB2, MRPL55, CARD6, GPR37, CA2, MSRA, GBP6, TPRG1L, RIPOR3, CACNA1E, PDZRN3, FGL2, PGAP2, TNFSF8, RDX, ADAP2, HLA-DQA1, LAMB1, P2RY14, MR1, ZNF267, CCND2, TPM2, MOCS1, UCK2, REC8, CAMK2N1, KIRREL1, CTSC, TDP2, RECQL4, LGALSL, TWSG1, SIGLEC1, TRIM3, C2CD4A, WWTR1, CPT2, OAT, GGT1, SLC7A11, WARS1, TIMP4, KCNIP4, ABCC1, CKB, HORMAD1, CCDC28A, CD80, PINK1, KAZALD1, MRO, TNS1, CYB561D1, IL15RA, PADI4, EMP2, CHRNE, RNF24, PARP8, FGD2, PAPPA, NIPAL1, RHOBTB2, MAP4K4, HLA-A, COL23A1, RCN1, SLPI, EMID1, HLA-F, CH25H, KCNJ6, DTNB, BID, NIPAL3, FGF7, GCNT2, TESK2, MYO1G, CD2, P2RY2, CACNA2D1, CRYM, EXTL2, IRS1, DPCD, TRAF1, ACOT12, IGSF6, ADIRF, LY96, NRIP2, LILRA2, CRACD, DNAH14, TMT1B, PRRX1, TYMP, KCNJ15, GCOM1, IL6, LPL, PEX11A, ANKRD13B, GLO1, ESPN, HLX, MOV10L1, CST7, RUFY4, DPEP1, EFR3B, MARCHF3, FBXO6, CISD1, APOBEC3F, POPDC1, SLC22A15, NXPE3, KYNU, ZNF844, DHRS4, TEAD2, ABHD12, GSDME, CD14, CPT1A, CYB5A, MYO1F, GPRIN2, SYT8, NAV2, DYSF, NOTCH2, SLC5A8, TMEM141, B3GALT5, PIK3C2G, SLAMF7, EEIG1, PET117, SLC5A4, CLEC10A, MT1A, MT1F, TBC1D13, SLC16A10, PTPN14, ALDH1L2, TSPYL4, CD300A, GCNT4, BMAL2, SAMSN1, GNG2, SLC51B, CHDH, SECTM1, FAM43A, WDR64, MMP9, MS4A10, LCNL1, GTF2IRD1, SATB2, SRGAP2B, UQCC5, NCALD, DSE, ID2, KCNAB2, AMN, ECM1, RAB34, USP13, TMEM82, APOE, CHST2, RUNX2, PDLIM2, TMEM198, ECH1, BBLN, KRT7, SLC7A9, S100A2, TSHZ1, GABBR1, BMERB1, PDCD1LG2, RNF141, POLD3, JAK2, PRR13, GLIS1, LILRB4, ARHGAP4, ANKRD46, COL18A1, HLA-DOA, RBPMS, C1QC, KCNJ13, CENPV, BTN3A1, PRR15, EXOC6B, NCF4, ZC2HC1A, GNB4, IGF2BP1, NETO2, MTHFS, CLDN8, RAD54L, SELPLG, CSF2, CRB3, CPA2, PGM2L1, CEACAM5, SEMA4D, CXCL1, P2RX7, PTTG1IP, SLC25A42, MGAT4B, APOBEC3C, SIDT2, RMND5A, RASGRP4, CARD9, GGN, PRRX2, VSIG1, EMILIN2, RAB23, CLDN23, BDH2, BMF, GAPT, MFSD12, SLC25A29, CP, CD40, NGEF, ACE2, CHSY1, SLC16A6, CD33, LAIR1, SLC12A4, C1orf74, ARHGAP22, GLS, PCDHGA9, FGR, WHRN, BACE2, ASTN2, ADCY9, GUCA2B, CDK20, VSIG4, BMP2, APOA4, OLR1, PLA2G12B, CXCL8, LILRB3, PRDM8, TIMP1, NRP2, OSR2, USP30, FRMD3, GNG4, IL20RA, NCF2, DHDH, DEPDC7, PHKA1, TNS4, SPINT1, ERICH4, VIPR1, PTGS2, C6orf136, LAMA1, SIGLEC10, MS4A8, TIPE2, CIDEC, SLC37A4, CHST13, SLC22A5, SLC1A3, APOL3, PTPRF, TIMD4, MS4A4A, CCR7, TKT, SAMHD1, ALDOB, CUBN, COL5A1, MXRA5, RASAL1, TMEM37, NPHP1, FOXRED2, RAB29, FAHD2A, HAVCR2, LY6E, GPR171, USH1G, ENTPD5, RTL8C, SLC7A5, NBEAL2, TRPV2, TMEM139, DPY19L1, SFTPA2, GUCA2A, NR3C2, SH3PXD2B, SLC1A1, LST1, CHRM3, CXCR2, VCL, G0S2, GPD1L, TGM3, CBR3, TRIM10, SLC26A7, KCTD17, HTR1D, MMP19, ACSL4, WFDC1, SLC28A3, DCSTAMP, PSTPIP2, SRM, FAM167B, CLIC6, F7, FBN1, RBMS1, CD300LF, MMP1, ITGA4, PKM, STRIP2, ADAMTS12, PRADC1, MPZL3, ACP3, ACVR2A, SLC5A12, CHPT1, WNK4, IL12RB1, TMEM232, CIBAR1, KCP, TMED4, TRIM22, FOLR2, AGT, SAT2, IFITM2, GBA3, TOR1AIP2, NHERF1, COL28A1, CCL24, MYOM3, NPC2, BLVRA, RNF5, TPBG, TGM2, SEC14L2, THNSL2, NDRG1, SLC13A2, GDPD2, LGALS9, TCAF2, RHOD, IFI16, PSTPIP1, PCNX2, GPT, BEST1, ATP1A1, PKIG, CDC42BPG, ZSWIM5, STIMATE, WDFY2, MOGAT2, ADORA2B, ZNF540, SEMG1, LGALS12, TLR4, ASIC2, GOLIM4, ALDH4A1, DEDD2, CGAS, PLXNC1

Column: mmc14.xlsx-Table_S12_RNAseq_SC_CD_vs_Ctrl-Table_S12_Differentially_expressed_genes_DEGs_comparing_CD_vs_Ctrl_in_SC_epithelium
Caption: Supplementary Table 12
Genes (200): PIM3, SLC1A3, HAPLN3, TRPC4, TNFAIP6, TYMP, FADS2, IL4I1, VAMP5, VPS13C, HAS1, SAC3D1, LRRK2, FAM3B, UBD, COL23A1, REG1B, HLA-F, HLA-A, C11orf96, FFAR2, CXCL10, PAPPA, CCNF, IL2RA, SAMD9L, TCIM, GNLY, LILRB2, TRIM40, CXCL9, SERPINE1, SERPINB8, KCNIP4, ITGAX, GBP2, CALHM6, IL32, FCGR3A, NCOA7, HSPB3, MNDA, TFPI2, DMBT1, CASP1, LYZ, BTN3A2, CSF3R, S100A12, IL22, CXCR2, CIMAP1B, IRF1, JMJD1C, ROR2, C2CD4B, SELL, REG3A, CLEC6A, TAP1, TNFAIP3, CXCL6, PHLDA1, BATF3, C6orf141, HLA-DMA, LBP, CYP4X1, F3, ARID5A, S100A9, CCL11, PLAUR, RIMS4, PTGDS, FREM2, DUOX2, CXCL5, FPR1, APOL1, XRN1, B2M, ADAMTS4, PLAAT4, SUV39H1, CD300E, DEFA5, ZNFX1, FCGR1A, PSMB9, ISG20, FPR2, FCAR, ZFAND5, FCN1, NCF2, DENND3, REG1A, HCAR3, GBP5, ZBP1, ALG3, MDK, PI15, TGM2, SELE, TCN1, VMP1, TIPARP, CFB, FMN2, SLC9A7, RNF213, CXCL11, CLEC4E, LILRB4, BATF, LILRA5, CSF3, CXCR1, CADPS, OSM, ST6GAL2, S100A8, RND1, MCL1, CD74, TREM1, CCNL1, BCL2A1, IL3RA, CXCL1, SLC5A8, CR1, CFI, DUOXA2, CCDC146, SECTM1, ALDH1A2, ICAM1, BHLHE40, FCGR3B, PPM1E, HCAR2, FGR, SAA2, GBP4, GPR84, TRIM69, DNAH9, TAPBP, TRIM22, PLEK, SORCS2, TNIP3, MRPL10, UBE2L6, SOX17, TCIRG1, C2, IDO1, DPYD, PARP8, GLT1D1, HLA-E, PLA2G3, HLA-DOA, DDX3Y, BIRC3, BTN3A1, IL1RN, PATL2, CCL20, CLEC4D, HLA-DMB, MMP3, RAE1, CCN4, KCNJ15, GBP1, BTN3A3, UNC119B, CHI3L1, ACKR4, PDE4B, CIITA, GPR132, UBA7, MMP19, CLC, CCR4, AQP9, STAT1, MMP9, KRTAP13-2, MEFV, HLA-DRA, PLAAT3, GEM, NLRC5

Column: mmc15.xlsx-Table_S13_RNAseq_SC_UC_vs_Ctrl-Table_S13_Differentially_expressed_genes_DEGs_comparing_UC_vs_Ctrl_in_SC_epithelium
Caption: Supplementary Table 13
Genes (1268): STRA6, CXCL2, PARVG, HDAC9, CHST2, RBPMS, PXDN, NID1, SLC23A2, PDGFRB, ZG16, FZD5, CAPN13, LAPTM5, PTAFR, ALPL, HTRA3, NOTCH3, CD37, COL6A1, IKZF3, ITGA7, RASGEF1B, RFLNB, ITGA11, BASP1, CROT, PCNX1, NLRC4, HIVEP3, ACAN, PALD1, FJX1, NECTIN3, TMEM200C, ARHGAP25, ETHE1, CCL11, MMP1, SUCLG2, SLC35G2, IL12RB1, SERPINB9, PTGS2, ENG, PTGDS, PRSS1, INPP5D, UNC13D, GPR176, VAV3, COL18A1, TRIB2, MYCBP2, GRAP, CLEC2D, PDGFB, DENND3, TRPM4, SLC11A1, IGFBP7, GABBR1, PDE4B, ZBP1, PLEKHO1, VASH1, PLEKHB1, TNFAIP8, HLA-DMB, UGT1A10, HCLS1, CCN1, APBB1IP, MMP7, NID2, SIGLEC14, CD5, EBF3, IL22, ALDOB, SFRP2, TAGLN, PIK3R3, SACK1A, STARD10, AIFM1, KIAA1755, COL23A1, GPSM3, RAPGEF4, SEC14L1, LRRCC1, MAP4K4, TMEM158, COL12A1, FGD3, DNAJB5, TENM4, THBS2, TMC6, PROK2, SERPING1, STK10, RBMS1, STUM, PNPLA3, FAHD1, DLC1, TMEM132A, PITPNC1, RIMS4, CFI, RBMX2, ACTA2, SH3RF3, ADGRG3, HOXA13, FHL3, COL8A1, IL17REL, TRPV2, PHF21A, FES, ADAM12, B2M, SLC16A4, ITGA5, LCN2, LPCAT1, KIF26B, PRKG2, ANGPTL2, COL1A2, TESC, CXCR2, OSMR, SLC25A29, BATF3, ATP11A, STOM, CLEC5A, S100A8, CDYL2, KCNJ15, ACOT13, UQCRC1, DUSP10, THEMIS2, ENTPD3, CCDC102A, NRCAM, ELOVL5, TNF, LRFN5, TEAD4, KLHL5, PRDM16, STX11, FNDC3B, GBP5, UGT2A3, TBXAS1, PLXDC1, PAPPA, BEAN1, EML3, CPNE7, SLC39A2, LBP, NIPAL1, SERPINE1, ICAM1, F3, DDC, PRAM1, SACS, ADAMTS4, KRT80, CLEC4D, CDR2L, FAM3B, ADGRE1, TRPV4, PPP1R18, PCDH17, CREB5, CDC42EP2, CFB, CNTNAP2, COL5A1, MYOCD, F5, SUSD3, CIPC, MGAT4B, CHRNE, GMFG, LYN, CARD11, SYT11, GPR68, TNFRSF4, XK, PLXNA1, PCSK1, CASS4, NLRP1, TTC9, DENND5A, DERL3, CXCL6, CMBL, ARL4C, C4BPB, RHOU, SPARC, TMEM63C, PCOLCE, GRIN3A, NFKBIE, CHSY3, CHP2, OSBPL8, OSM, HCAR3, GLIPR1, LTF, ARHGAP30, TNFAIP6, LILRA2, HCK, WDFY4, KMO, RNF24, ADCY4, TMC8, NIBAN1, TRIM22, FCN1, P3H1, SHC2, ITGA1, COXFA4L2, ADAMTS8, LRRC4, HSDL2, SHD, FAM167B, HCAR2, DUSP2, HSD17B14, S100A9, FABP5, HHEX, PIM3, DSG3, EDNRA, TYMP, ABCC9, TRABD2A, HEPACAM2, IL16, CYBB, SH3BGRL2, DOCK2, COX4I2, LYZ, KYNU, APOL1, SOX17, GNAI2, TMEM106A, ECM2, AFAP1L2, IRF5, GLT1D1, ARHGAP29, DNM1, NRROS, PELO, GBP4, SAMSN1, RGS4, DES, RGS18, ELK3, GUCY1B1, LRRC32, PODXL, SELL, BOC, FCGR2A, KLF7, DISC1, EIF5A2, GBP1, RGS19, ZNF469, CARD14, INHBA, SLC6A1, CTHRC1, VEGFA, TREML2, RGS5, CDX2, PHACTR1, NCKAP5L, FCRL5, ACAT1, INHBB, WNT4, KLHDC7B, ANGPT2, FADS2, RGCC, HAS1, NCF2, CEMIP, TGFB2, IFITM3, EBAG9, TRPC4, ITGB2, EGFL7, BTN2A2, ESAM, NFATC1, TPK1, ADAMTS12, ALDH1A2, BNC2, ZNF154, ADRA2C, PEBP1, CACNA1H, HK3, MFAP2, SLC23A1, ALPK2, PIK3CD, RUNX2, SLC16A9, COL4A2, PLAUR, PMEPA1, RASAL3, SPI1, TUBB6, F2R, TNFRSF10C, EGFL6, OR51E1, SLCO2A1, TGM2, ANOS1, ERFE, TMEM263, SERPINB7, PLA2G4D, REG1B, SEMA4C, STAP1, GRINA, OSBPL1A, TREM1, SPAG4, FAM78A, MMRN2, RUNX1, PDE1C, KCNJ8, ASAP1, REG1A, SYTL2, C2CD4A, ROS1, HVCN1, BHLHE40, PARP8, CKB, ELOVL2, ORAI2, CDKL1, COL6A3, KIT, LYPD5, GNA15, MEFV, PIK3AP1, NFE2, SWAP70, ZNF618, CDH6, NRIP2, WIPF1, SLC29A1, FEZ1, IL18R1, SLC4A4, SELENBP1, CCR4, KBTBD11, TMEM72, C9orf152, LMO2, MRPL35, FAM219A, PLXND1, FKBP10, SLC1A3, FYB1, CLC, PDZD2, IL2RA, SGIP1, STMN3, IL1B, GRB10, BCL3, CACNA1C, EPB41L4B, PPARGC1A, EVL, MAPK11, LAX1, ACOXL, PFKFB3, BANK1, GREM1, IRAK3, PRLR, LRRC31, RIPOR2, SERPINF1, CLDN2, ADGRE2, KCNQ3, CTSK, CA2, ZNF267, TMEM108, C2CD4B, PRSS22, STC2, SP140, ROBO4, PARP15, NOS3, GPR4, SLC41A1, BNIP3, CHST15, RETSAT, CLCN4, SLC2A6, G0S2, FLNA, SBNO2, SLC9A7, JAML, LPL, REG3A, SLFN11, ECSCR, ELL2, CST7, GJC1, TWIST1, PLA2G7, CORO1A, BLVRA, OLFML2B, SLC22A5, GYPC, TFAP2E, COL22A1, PHLDA1, SSTR2, VWF, BTN3A3, SLC2A3, PLAAT4, CD72, SEPTIN6, BMAL2, GEM, SAA1, KANK3, MIPEP, MAPKAPK2, LUZP2, IL1A, NHSL1, HGF, NPTX2, TPM2, ACSL4, IRAG1, ABCA13, PSMB9, PRXL2C, HLA-DPA1, ABCA12, TNFAIP2, LILRA5, ARFGAP3, MYH11, PPP1R16B, SOX18, SPON2, MCC, CD40, PCK2, CHRDL2, C6orf136, OLFM2, CDH11, CCR3, ADAMTS5, DOCK4, AQP7, SIGLEC10, CD79B, PODN, TGFBI, PSTPIP1, ACOT11, BCL2A1, KLHL3, PDHX, HIP1, LRRN2, HRH2, MYO1G, ACTG2, PECR, SASH3, DNAH9, FMO1, PRSS23, SPART, PRR15, PTPRCAP, SLC4A10, PLEK, HEG1, BCL6, ISG20, LDHD, KIFC3, ENDOD1, SEMA6B, CSRP2, LDB2, PGLYRP1, IFFO1, PREX1, CYP7B1, ALPK3, PAPLN, LZTS1, KLHL6, ITPR1, KRT5, KIRREL1, S100A3, VWA1, MXRA5, RNF183, OPRD1, MYO3B, CHI3L1, CD9, IL1RN, IL3RA, FCAR, CASP10, PTPN7, PTPRC, COL5A3, RIPOR3, CCR7, CDH3, PPARG, PEA15, SEMA7A, C3, HLA-E, CXCL10, ANXA6, LGI2, BCAT2, C1orf216, SLCO5A1, CBL, GHR, KLK10, TMEM255B, CFTR, CD248, SHH, KRT6B, MTCL1, CYTIP, DTHD1, LIPG, KLF5, IFITM2, CXCL1, TGIF2, HAPLN3, DPEP1, BACE2, SEPTIN5, CD80, HLX, GMPR, F2RL2, ADAMTS7, LYPD1, FAM20A, SLC5A8, EXPH5, BACH2, CD180, CD27, SH2B2, VNN1, CASP1, CMTM7, AMOTL1, LMCD1, SOBP, LBH, SERPINF2, PTP4A3, PLEKHS1, PGGHG, IL2RB, AGFG2, HSPA6, FAIM2, C1orf54, ACSL1, CLEC4A, ZEB1, SLC9A2, FCRL1, CLEC4E, ITGAM, PRDM1, LAYN, SULT1A1, KCND3, SIPA1, DCLK3, WAS, BMP3, CD38, PPP1R1B, AZGP1, CD22, MAP3K8, STARD9, FFAR3, RILPL2, LRRK2, AFG3L2, GALNT14, VAMP5, DRAM1, ST3GAL2, WTIP, FAP, ACKR4, RELT, GAB3, SLC25A34, SSTR1, PRKCH, CCDC88B, LST1, COLEC10, SAMD9L, SAT1, EFCC1, GPA33, LILRB2, SLC25A37, GCNT2, PLA2G3, CLDN11, EMID1, TNFRSF11B, DTX1, HP, IDO1, MDK, ANKRD44, CTSH, SPEG, PLN, GRAMD2A, ITLN2, IFIT1, AHR, TMEM88, PEX26, LRP8, CASP5, S1PR5, IL21R, UQCRH, TDO2, DENND2B, AOPEP, ADGRF5, KCP, PIM2, CRMP1, CD3D, DNAAF1, EHD3, CALHM6, IL23A, ABCC1, OLR1, TNC, RHOQ, SYNGAP1, HADHA, HOPX, CHPF, ITPRIP, HLA-F, FLT1, LAMA5, COL4A1, ARID5A, TIMP1, GSDMC, SEMA5B, CD274, PLAU, SEMA4D, GRK3, PDPN, TNFRSF1B, RYR2, MGP, ARHGDIB, POU2F2, CHST11, KLHL29, TMTC1, KCNJ10, AKR1B10, CEBPB, NUDT12, ENTPD1, UBD, ROBO1, CYTH4, DUOX2, S1PR4, HDAC7, RGS16, NFKB2, FIBIN, KLK11, PI3, CHI3L2, FXYD5, FPR2, PHYH, DNAJB9, COL9A2, CCN4, COL4A4, NOD2, NXPE4, MMP9, HYCC1, PDE10A, NOS2, CSF3R, DUSP4, SULF1, PTX3, ARHGEF9, POU2AF1, MCEMP1, MEOX1, STEAP4, LAMP3, CHN1, C5AR1, MYO1A, ADPRH, DDX3Y, PF4, CXCR1, ADGRG5, CTLA4, SERPINB3, NDRG2, GPR84, ADAMTS6, SPOCD1, ST3GAL1, CREB3L2, CCL20, CAMK2N1, FOLH1, SPNS2, ENOX1, IGLL5, ADAMTS9, KRABD3, RARB, SNX20, TLR2, SERPINH1, IL6, PTGIR, ASPN, CERCAM, AEBP1, ANKMY2, SELE, GBA3, CLEC7A, ZNF91, FGR, C6, UNC119, FKBP14, HLA-DMA, GNB5, SLC9B2, PI15, ATP8B2, MMP25, STAT3, UBE2L6, GRIP2, ALOX5, TBC1D12, ADGRA3, MZB1, SRGN, RAB31, SMIM14, SPOCK2, FOXQ1, MMP3, PPP4R4, CCR1, LTK, ATRNL1, ZBED2, CD44, C4B, DMBT1, IGFBP5, TYRP1, SPATA2, ZDBF2, IFITM1, GPR132, SLC6A6, CXCL5, ERBB3, TINCR, CCN2, RASIP1, FMNL1, GUCY1A2, CA12, MARK4, CD300LG, CCDC69, HELB, TAGAP, NOX4, NRG1, CD247, PKP2, KRT17, CHST10, MACF1, CIBAR2, ASGR2, NOTCH4, FFAR2, RHBDF2, CSF3, CSF2RB, FMNL3, CWH43, TNFSF14, SNX10, CMTM2, ADH1C, SORCS2, ALDH1A3, DUOX1, MFSD12, CX3CL1, SPHK1, PARVB, TMEM71, ACVR1, WARS1, FADS1, BIRC3, TNIP3, RASGRP3, ITGAX, CLCN2, RFTN1, VSIG1, FSCN1, MYO1F, LARGE2, STC1, SLC6A20, SLC13A2, ACSF2, UNC5CL, MNDA, FASTKD1, SMO, SCIN, GUCA2A, SLAMF7, P2RY8, SOD3, SLC6A19, PDZK1IP1, XKR9, HEYL, FGFR3, H2BC13, CHCHD10, PHLPP2, S1PR1, EXTL3, ZNF532, FAM151A, CYC1, CXCL3, TDP2, EHD2, RAI14, LINGO1, TSPAN18, CALCRL, IL17A, EPHX2, APOBEC3H, GPX7, CDH5, NLRP12, LILRA6, ETS1, PDLIM7, IRAK2, IGDCC4, FPR1, CSTA, GAPT, CTXN1, KAZN, SH3PXD2B, MEDAG, PTGIS, SDHB, LIAS, ADAM8, NCKAP1L, TMEM163, DNAH8, SLC35G1, ARHGAP9, IL18RAP, BTK, CH25H, IL27RA, GDF11, HLA-DQA1, LRPPRC, PLEKHN1, ARL10, ARMCX2, BGN, COL15A1, CDK14, ZFPM2, MYEOV, TNFRSF18, HECW2, UGT1A1, CD82, TTYH3, L1TD1, AGT, ASRGL1, CLEC14A, TNFRSF9, GJA4, NFKBID, MAOA, SLC5A1, OLFM4, ASS1, IL4I1, NXPE3, ADD3, FCGR3A, ADGRF1, COL7A1, AQP9, CLDN18, RPS6KA6, HLA-DPB1, APLNR, LHFPL6, ZYX, GREB1, UNC13A, CXCL9, ZC3H12A, FCHSD2, OIT3, AVPR1A, RBP5, PANX2, BICD1, FMO3, DEFA6, ADGRL4, KRT6A, MGAM, FMO2, CPT2, ART3, TRIM40, SELENOM, LILRB3, ARHGAP44, FCMR, NAMPT, TBKBP1, ARHGEF17, CR1, ENKUR, ADGRE3, MSN, ETFDH, AGPAT4, RASGRP4, SNN, PLA1A, TTN, HSD11B2, SRM, EDN3, SLC16A6, COL1A1, SH2D3C, CD74, JAG2, PML, CD19, LOXL2, GABRP, RHOBTB2, LILRB1, IGF2BP3, SLAMF1, CNTNAP1, ACADS, ADAM19, LPIN1, SELP, GRHL3, KCNE4, CADPS, FSAF1, ITGAL, TRAF1, CLDN1, CES2, HLA-DOB, ANK1, SGK2, TNS1, ANKRD62, DAPP1, TLR4, CD53, JCAD, C4BPA, CHSY1, CD79A, BATF, VNN2, RIPOR1, CAPN12, C17orf107, CYP2J2, CFP, PGLYRP4, SHANK3, CYP4F12, PADI2, STS, PRKCB, CLSTN3, DUOXA1, DYSF, PLCL1, S100A12, RNF152, SNCAIP, PLEKHF1, LTBP2, SPMIP4, TMEM164, CPXM1, NCOA7, TIE1, BICC1, P2RY14, FNDC1, THBD, IL11, SLA, KRT7, RND1, NCF1, PACS1, LCP1, ANXA1, PLCE1, RASGRF2, C11orf21, SMOX, C1QTNF1, FLT4, HIVEP2, GAS2L3, ACCS, PPM1F, TMEM215, RHOH, EBF4, HLA-DOA, SLC7A11, C4A, SLC7A5, HSD17B11, CXCL8, TBC1D2B, HMGCS2, FERMT3, RAI1, SIX4, FAM216A, VDR, ADA, LCP2, CSGALNACT1, KCNN3, LIMD2, VIL1, RAPGEF3, IL24, HRH4, CIITA, JAK3, SERPINB2, FNDC4, PADI4, SUCLG1, PLEKHG6, UBASH3B, SOCS3, SEMA6A, CCDC136, SLFN5, UGT8, ADAMTS14, CD69, CYP4X1, APBA2, ADGRG7, FCN3, UQCRC2, RPS6KA2, SMARCA1, C2, MCAM, GRAMD1A, CD300E, GUCY1A1, APLN, CRYL1, FAM162A, THY1, TNFAIP3, LIPN, ZHX2, EBF1, CXCL11, ICAM2, C11orf96, MDFI, TCN1, BTN3A1, BEST2, MPC2, RAMP3, PDZRN4, TRPM6, SAA2, KDR, BSG, PRRX1, CPT1A, IQGAP2, TTC7B, CD93, CATSPERB, P3H3, ALOX5AP, SERPINB5, STING1, ENTPD5, DUOXA2, TSPAN32, PAQR5, PRXL2A, LEF1, MYL9, WNT5A, RASSF2, HLA-DRA, SNPH, VSIG10, SLC28A3, ADCY1, TMEM273, FDCSP, WNT2, CD55, MYO1D, MMP10, CEP112, LILRA1, CCDC3, TAFA5, DEFA5, IL1RAP, DOC2B, NFKBIZ
